Paper: PMC10318466
Gene lists read by software from the paper's tables and supplementary files (Rummagene). Names were converted to human gene symbols, whatever the organism studied; row order is not kept.

Column: mmc1.docx-0-Target_name
Caption: Multimedia component 1
Genes (8): IL10, IL6, NDUFA1, NDUFA2, NDUFA3, NDUFA8, NDUFB10, NDUFC1
